Source: Rummagene, which extracts columns of genes from supplementary tables. Genes are given as human symbols even where the study used another organism, and not in the table's order.

Genes (6): NFKB1 NFE2L2 CTCF GATA3 AR TP53
Column: fmolb-08-655786.nxml--Transcription_Factor
Caption: General transcriptional factors (TFs) are involved in transcription regulation upon DNA damage (**Table 1**)  Transcription factors in DDR and their potential targetsGATA3ARP53E2FTFEB/TFE3RUNX1/3NF-kBCTCFNrf-2Spl

Paper: PMC8096065
